Paper: PMC3490439
Gene lists read by software from the paper's tables and supplementary files (Rummagene). Names were converted to human gene symbols, whatever the organism studied; row order is not kept.

Column: v1.xml-Table_1-Gene_name
Genes (18): ACTR1A APEX2 HYAL4 ZNF302 GNS INTS7 SUFU NABP1 ZBTB7C PPAN GNL2 JTB MTMR9 KCTD16 DUS4L POF1B SERINC4 MTTP

Column: v1.xml-Table_1-Gene_name_1
Genes (22): STK38L HCCS ZNF780A CCR9 TOGARAM1 ST6GALNAC1 ATP11C HYI TCEAL5 KLHL28 GTF2F2 MICU2 ECRG4 CYB561D1 NINJ2 ROBO3 ZNF385B HOXD3 DNAJB7 LRRIQ1 CLEC9A DYNAP

Column: v1.xml-Table_2-Gene_name
Genes (15): TPK1 RIBC1 ZNF724 TTLL4 TRIM21 CLCN2 GPR3 POLR1G ORC1 EDA2R CHD7 CPB2 ATAT1 ABCA13 TAF4B

Column: v1.xml-Table_2-Gene_name_1
Genes (13): LYZL6 FAM180B PRORP SCRN1 MYO16 HDHD2 KRT84 CPA5 AEN SLC24A5 DEFB129 AARS1 PARP11

Column: v1.xml-Table_3-Closest_gene
Genes (9): SERPINB13 PRPF38A TPK1 OR1B1 EMC2 ZNF724 ZG16 RALB TAF4B
